Paper: PMC3446298
Source: Rummagene, which extracts columns of genes from supplementary tables. Genes are given as human symbols even where the study used another organism, and not in the table's order.

Column: gb-2012-13-4-244.nxml--Gene
Genes (29): ACAN, ADAMTS10, ARSL, BBS1, BBS7, BRCA2, COL11A1, CYP19A1, DYM, EIF2AK3, EXT1, FANCC, FANCE, FBN2, FGFR3, FLNB, GDF5, GH1, GHR, GHSR, HMGA2, IHH, KCNJ2, PTCH1, RNF135, RPL5, RUNX2, SLC39A13, TBX15
